Source: Rummagene, which extracts columns of genes from supplementary tables. Genes are given as human symbols even where the study used another organism, and not in the table's order.

Genes (13): BCAN HABP2 HAPLN1 HAPLN2 HAPLN3 HAPLN4 HMMR ITIH2 ITIH3 LYVE1 NCAN TNFAIP6 VCAN
Column: cancers-16-01907.nxml-Table_2-HA_Interacting_Molecule

Paper: PMC11119954
